Source: Rummagene, which extracts columns of genes from supplementary tables. Genes are given as human symbols even where the study used another organism, and not in the table's order.

Genes (14): CD151, DEAF1, DRD4, EPS8L2, HRAS, IFITM3, IFITM5, IRF7, LRRC56, PIDD1, PNPLA2, RNH1, SLC25A22, TALDO1
Column: fgene-16-1595298.nxml-TABLE_1-Gene

Genes (7): CACNA1H, CCDC78, CLCN7, HBA1, HBA2, NPRL3, STUB1
Column: fgene-16-1595298.nxml-TABLE_2-Gene

Paper: PMC12127810
